Paper: PMC10946553
Gene lists read by software from the paper's tables and supplementary files (Rummagene). Names were converted to human gene symbols, whatever the organism studied; row order is not kept.

Column: HUMU-43-2308-s001.docx-0-Gene_N_227; HUMU-43-2308-s003.xlsx-Supplementary_Table_S1-Unnamed_22
Genes (223): ABCB11 ABCC8 ACACB ACADM ACADSB ACAT1 ADA AGBL1 ALDH3A2 ALG3 ALPL APC AR ATM ATP6AP2 ATP7A ATR BCKDHA BRCA1 BRCA2 BRIP1 BTD BTK CASP3 CCM2 CD300E CD40 CD40LG CDH1 CDK5RAP2 CDKN2A CEP290 CFAP410 CFTR CHD7 CHRNE CISD2 COL1A1 COL2A1 COL4A5 COL5A1 COL7A1 CPOX CPS1 CRISPLD2 CTDP1 CTDSP1 CTRC CUBN CYBB CYP27A1 DBT DGUOK DHX36 DISP2 DMD DNAH11 DNAH5 DNAJC13 DYSF EED EGFLAM ELANE ELP1 ENG EPB42 F8 F9 FAH FANCA FANCB FANCC FAS FBN1 FBN2 FECH FGB FGD1 FGG FLNA GAA GALT GBA1 GH1 GHR GLA GNAT2 GPAM GPR143 GPT2 GUSB HADHB HBA2 HBB HCN2 HEXA HEXB HFE HJV HLA-A HMBS HPRT1 HSD11B2 HSD17B10 HSPG2 IDS IDUA IGHMBP2 IL2RG INPP4A ITGB2 ITGB3 ITGB4 ITSN2 IVD JAK3 KANSL2 KCNH2 KRIT1 L1CAM LAMB3 LAMC2 LCAT LDLR LHCGR LIPC LMNA LMX1B LRP5 MAPT MCCC2 MFAP2 MFGE8 MIP MLH1 MLYCD MMUT MROH2B MRPS35 MSH2 MSH6 MTR MTRR MVK MYO6 NCAM2 NF1 NF2 NOS1 NPC1 NTRK1 OAT OCA2 OXCT1 PALB2 PCCA PCCB PDHA1 PDK2 PFKM PHEX PKD1 PKD2 PKHD1 PLA2R1 PLP1 PMM2 PMS2 PRPF19 PRPF31 PTEN PTH1R PTPN13 PTPRC RAD51C RAD51D RB1 RBM23 RET RHD RYR1 SDK2 SEC14L3 SEC31B SERPINC1 SERPING1 SLC12A3 SLC26A4 SLC2A9 SLC40A1 SLC4A11 SLC5A5 SLC9C1 SMARCB1 SMN1 SMN2 SOD1 SPATS2L SPINK5 SPTA1 SPTBN5 STAT3 SYTL1 TCIRG1 TFR2 TH TLE1 TMEM131L TNFRSF1A TSC2 TXNRD1 UNC5C UNC5CL UROS USH2A VDR VIPR2 VWF WAS WT1 XPA XPC ZDHHC6

Column: HUMU-43-2308-s002.xlsx-Feuil1-Unnamed_9
Genes (69): AARS1 ADAMTSL4 AIFM1 ANKRD11 APC ATM BRCA1 BRCA2 BRIP1 CHD2 CHEK2 COL11A2 COL3A1 COL4A1 COL5A1 DCTN1 DICER1 DKC1 EDA ENPP1 FBN1 FBN2 FGFR1 FLNA FLNB HIKESHI IFT122 KANSL1 MED13L MEF2C MEN1 MFN2 MKKS MLH1 MSH2 MSH6 MYBPC3 NBN NDUFV1 NGLY1 P3H1 PAFAH1B1 PALB2 PIEZO1 PIGB PKD1 PKP2 PMS2 PNKP POLD1 PTCH1 PTEN RAD51C RAD51D RASA1 RPS7 SDHD SF3B4 SKI SMAD3 SPTBN2 STK11 TAF1 TBCD TGFBR1 TP53 TSC1 TSC2 VPS13B
